Paper: PMC11263017
Source: Rummagene, which extracts columns of genes from supplementary tables. Genes are given as human symbols even where the study used another organism, and not in the table's order.

Column: DataSheet_2.xlsx-Supplementary_Table_2-Unnamed_1
Genes (51): SLC2A2, DNAJC22, CHEK2, ERLIN1, PANX1, MAFB, MTTP, TM4SF1, MLXIP, ABCB11, FADS2, APOH, MTARC1, PCCB, CPS1, PPP1R3B, KAT7, NYNRIN, CCDC18, APOL3, POLR1C, CASP8, SLC30A10, KLF10, GPAM, UHRF2, EPHA2, PNPLA3, MERTK, EFHD1, TRPS1, CRIM1, FLT1, ITCH, AKNA, PPARG, S1PR2, ABO, TRIM5, HKDC1, P2RX7, RORA, CD276, MFHAS1, ANPEP, IL1RN, HSD17B13, FTO, SHROOM3, SERPINA1, TM6SF2

Column: DataSheet_2.xlsx-Supplementary_Table_3-Unnamed_1
Genes (16): FTO, MLXIP, TM6SF2, TRPS1, GPAM, ABO, PPARG, PNPLA3, PCCB, APOH, SLC30A10, MTTP, MTARC1, CD276, MAFB, AKNA

Column: DataSheet_2.xlsx-Supplementary_Table_4-Unnamed_1
Genes (26): KLF10, DNAJC22, FTO, AKNA, NYNRIN, IL1RN, CRIM1, APOH, TM6SF2, KAT7, GPAM, HSD17B13, MTTP, SERPINA1, POLR1C, EPHA2, MTARC1, ABCB11, SLC30A10, TRIM5, PPARG, MAFB, CD276, APOL3, ERLIN1, PNPLA3
